Paper: PMC6720626
Gene lists read by software from the paper's tables and supplementary files (Rummagene). Names were converted to human gene symbols, whatever the organism studied; row order is not kept.

Column: materials-12-02577.nxml--Experiment_Number; materials-12-02577.nxml--Mix_No
Caption: test results of the pervious concretes and the corresponding S/N ratios are shown in **Table 12**  Experimental results and S/N ratios of pervious concretesfc′C1C2C3C4C5C6C7C8C9
Genes (7): C3, C4A, C7, C9, C6, C2, C5
